Paper: PMC6978517 (part 6 of 6)
Source: Rummagene, which extracts columns of genes from supplementary tables. Genes are given as human symbols even where the study used another organism, and not in the table's order.

Column: 41467_2019_14262_MOESM4_ESM.xls-Down-regulated_genes-Unnamed_10
Caption: while 306 transcripts were significantly downregulated in the same three cell types (FDR < 0.0**1**)  Supplementary Data 1
Genes (657): AASDHPPT, ABHD17B, ABLIM1, ABTB2, ACOT11, ACOT7, ACTR1A, ACTR3, ADAM10, ADAM15, ADCK2, ADGRG6, ADM, ADORA1, ADORA2B, ADRM1, AGFG2, AGPAT2, AGPAT3, AIF1L, AIMP2, AKAP1, AKR1B1, ALDH16A1, ALDH3B1, AMBRA1, ANKEF1, ANKMY2, ANP32A, ANXA1, AOPEP, AP1S3, AP2S1, AP4S1, APBB1, API5, APIP, APPL1, AQP3, ARF3, ARHGAP18, ARHGAP22, ARHGAP27, ARHGAP32, ARHGAP35, ARHGEF3, ARID5B, ARL6IP5, ARPC3, ASB9, ASCC1, ATP11A, ATP6V0E1, ATP6V0E2, ATPSCKMT, B3GNT5, B4GALT5, BABAM2, BAD, BAG1, BCL11B, BCL9, BCL9L, BDNF, BEND6, BMP7, BMPR1A, BNIP3, BNIP3L, BRAT1, BRCA1, BRMS1, BRSK2, BZW2, C1orf226, C2CD3, C2CD5, C2orf15, C6orf132, CALB2, CALM3, CAMK2G, CAPN1, CAPRIN1, CASP6, CAVIN1, CAVIN3, CBFA2T3, CBX3, CCAR1, CCDC18, CCDC47, CCDC82, CCDC85C, CCDC86, CCDC91, CCNJL, CCNYL1, CCT2, CD2AP, CD44, CD81, CDC42EP2, CDC42EP4, CDC42SE2, CDH1, CDH3, CDK2AP2, CDK5, CDK9, CDS1, CEP41, CFAP36, CFAP44, CFAP68, CFL1, CGN, CHCHD2, CHD9, CHDH, CHEK1, CHLSN, CHMP3, CHRNA5, CLP1, CLPTM1, CNOT12, CNOT4, CNP, COL4A6, COMMD9, COMTD1, COTL1, CPSF3, CPT1A, CPTP, CPVL, CRACR2A, CRYBG3, CSPP1, CSTPP1, CTBP2, CTNNAL1, CTR9, CTSD, CTXN1, CUL1, CUL4B, CUX1, CXADR, CYB561A3, CYREN, CYSRT1, DAB2IP, DBI, DDIT4, DDR1, DDX1, DDX49, DDX6, DEK, DENND2B, DENND4C, DGAT2, DGKG, DGKZ, DHCR24, DHX40, DHX9, DNAAF3, DNAAF5, DNAJB6, DNAJC5, DNER, DOK3, DOP1A, DPY19L1, DPYSL2, DPYSL5, DST, DSTN, DTWD2, DTX2, DTX4, DYNC2I2, DYNLL2, ECD, ECE1, ECHS1, EEF1A2, EEIG1, EGLN3, EHD1, EIF2AK1, EIF3B, EIF4EBP2, EIF4H, EIF5A, EIF5AL1, EIF6, ELF3, ELOA, ELOVL6, EMC10, ENHO, EPB41L4A, EPB41L4B, EPC2, EPCAM, EPHB4, EPHB6, EPN1, EPOP, ERC1, ERF, EVA1C, FADD, FAM13B, FAM43A, FBXL18, FBXO11, FBXO2, FDX1, FEN1, FH, FJX1, FKBP1A, FKBP1C, FNBP1L, FRK, FTH1, FZD1, FZD3, G6PC3, G6PD, GALNT7, GATA3, GDAP1, GLB1L2, GNAI2, GNE, GPI, GPR87, GPRASP3, GSTCD, GTF2A1, GTF3A, H2AX, HACD2, HADHA, HELLS, HELZ, HNRNPLL, HOXA10, HOXA2, HOXA3, HOXA7, HPCAL1, HRAS, HS6ST1, HTATIP2, IDE, IDH1, IFT22, IFT46, ILRUN, IMPDH1, IQCE, ITGB8, ITM2C, ITPK1, ITPRIP, JPT1, JUP, KAT5, KBTBD4, KCNK5, KDM1A, KDM2A, KIAA1549, KIF18A, KIFBP, KRT18, KRT8, KRT80, KTN1, L3MBTL3, LAMTOR1, LASP1, LCMT2, LCOR, LDAH, LDHA, LDLRAD3, LGALS3, LGALS3BP, LIAT1, LIMK1, LIPA, LIPH, LMBR1, LNPK, LRRC42, LRRC61, LSM5, LSR, LTBP1, LTBP3, LY6E, MACF1, MACROH2A2, MAD1L1, MAGI1, MAP4K3, MAP7D1, MAPK13, MAPKAPK3, MAPRE2, MARCKSL1, MARVELD3, MB21D2, MBD2, MBNL3, MBOAT7, MCAT, MCFD2, MCM7, MCMBP, MEA1, MED16, MEGF8, MEST, METTL9, MFHAS1, MGST2, MICU1, MINDY2, MINDY3, MINPP1, MISP, MKRN1, MKX, MLLT10, MLLT3, MOB1A, MOSPD3, MPDU1, MPHOSPH10, MPZL2, MRM2, MRPL11, MRPL21, MRPL32, MRPS2, MSH3, MSRA, MTDH, MTHFD1, MTMR2, MTUS1, MYCBP, MYLIP, MYO10, MYO1B, MYO5C, NACC1, NACC2, NAT10, NCOR2, NECTIN1, NEDD4L, NETO2, NFE2, NHSL1, NME1, NOL4L, NPAT, NR2F1, NR3C1, NRBP1, NREP, NUDCD3, NUP210, NUP62, NXN, OAS1, ODC1, OLA1, ORAI2, OSBPL11, P2RY2, PACS1, PAFAH1B2, PANX1, PARD3, PARP1, PARVA, PBX1, PC, PCDH1, PCYOX1, PCYT1A, PDGFRL, PDIA6, PDLIM1, PEBP1, PELI2, PEX13, PFKFB4, PGAM1, PGD, PGK1, PGM1, PGM2L1, PGRMC1, PHF12, PHKB, PHLDB1, PHRF1, PHTF2, PIK3C2B, PLOD2, PLPBP, PLPP2, PLS1, POGLUT3, POLE3, POLR2J, POLR2L, POLR3H, POP7, POR, PPIF, PPM1G, PPME1, PPP1CA, PPP1CB, PPP1R14B, PRAG1, PRCC, PRDM11, PRELID1, PRKAR1B, PRKAR2B, PRKCH, PRMT2IP, PRMT6, PRPF19, PRPF40A, PRXL2B, PSMC2, PSMC3, PSMD1, PSMD12, PSMD13, PSMD14, PTBP3, PTGES, PTGES2, PTP4A2, PTPA, PTPN12, PTTG1IP, PUDP, PWWP2B, PXN, QSER1, RAB17, RAB38, RAC1, RAD23B, RAD51C, RANBP2, RAPGEF1, RAPGEFL1, RBM45, RBP1, RC3H1, RCN1, RDX, REPIN1, REPS1, RFC2, RFFL, RHOD, RHOG, RHOU, RHOV, RIDA, RMI1, RNF141, RNF167, RNF20, RNPEP, ROCK2, ROR2, RPN2, RTKN2, RTN3, RWDD2B, RXRA, S100A10, S100A14, S100A4, SAAL1, SAC3D1, SAMD15, SAMD9, SASH1, SBK1, SCRN3, SDC1, SDCCAG8, SEMA3C, SEPTIN7, SEPTIN9, SERINC2, SET, SFR1, SGPL1, SH2D4A, SH3BP4, SH3KBP1, SH3RF2, SHOC2, SHTN1, SKAP2, SLC16A3, SLC1A3, SLC1A5, SLC24A1, SLC25A23, SLC25A24, SLC29A1, SLC29A3, SLC2A1, SLC30A6, SLC30A9, SLC35F2, SLC35F6, SLC44A1, SLC4A2, SLC52A3, SMG7, SNX10, SNX12, SNX17, SP3, SPATS2L, SPECC1, SPINT1, SPRED2, SRBD1, SRPX, SRSF8, SSBP3, SSC4D, SSH2, SSRP1, ST14, STAG1, STARD3NL, STIM1, STMP1, STRBP, STXBP5, SUMF1, SUMO1, SYT12, SYT7, SYTL2, TANC2, TBL1X, TBL1XR1, TCEA3, TES, TEX261, TEX9, TFDP1, TFR2, THADA, TIMM10, TIRAP, TLN2, TMEM109, TMEM127, TMEM9, TMEM98, TMUB1, TNFRSF21, TNIK, TNRC18, TNS3, TOMM40, TPGS2, TPM3, TRERF1, TRIM24, TRIM62, TRIM66, TRIP6, TRMT112, TSC22D3, TSC22D4, TSPAN14, TSPAN6, TSSC4, TTC7A, TTYH3, TXNL1, UBE2E1, UBE2F, UBE2H, UBR3, UBXN2B, UCN2, UFSP2, UGP2, ULK4, UMPS, URM1, USP39, USP6NL, VASP, VDR, VOPP1, WARS1, WASF1, WDFY3, WDR54, WWC1, WWOX, YDJC, YKT6, ZBTB38, ZC3HC1, ZDHHC12, ZFHX3, ZHX1, ZKSCAN5, ZNF107, ZNF385A, ZNF395, ZNF398, ZNF460, ZNF488, ZNF544, ZNF580, ZNF587B, ZNF609, ZNF664, ZNF777, ZNF780A, ZNF782, ZNF92, ZNG1A, ZW10

Column: 41467_2019_14262_MOESM4_ESM.xls-Down-regulated_genes-Unnamed_11
Caption: while 306 transcripts were significantly downregulated in the same three cell types (FDR < 0.0**1**)  Supplementary Data 1
Genes (266): ABLIM1, ACTR3, ADAM10, ADRM1, AGFG2, AGPAT2, AGPAT3, AIMP2, AKAP1, ALDH16A1, ALDH3B1, ANKEF1, ANKMY2, ANP32A, ANXA1, AP1S3, ARHGAP18, ARPC3, ASB9, ATP11A, ATP6V0E1, ATP6V0E2, ATPSCKMT, BAD, BAG1, BCL11B, BCL9, BMP7, BRAT1, BRCA1, BRSK2, C1orf226, C2CD3, CAMK2G, CAPN1, CASP6, CCDC47, CCDC82, CCNYL1, CD2AP, CDH1, CDK5, CFAP44, CFAP68, CFL1, CGN, CHD9, CHEK1, CHLSN, CHRNA5, CNP, COMMD9, CPVL, CRYBG3, CTSD, CYB561A3, CYSRT1, DAB2IP, DBI, DDX49, DDX6, DEK, DHCR24, DHX40, DHX9, DNAAF5, DNAJB6, DNAJC5, DNER, DOK3, DOP1A, DPY19L1, DPYSL2, DTWD2, DYNC2I2, DYNLL2, ECE1, ECHS1, EEF1A2, EEIG1, EIF2AK1, ELF3, ELOA, EMC10, EPB41L4A, EPC2, EPHB6, FADD, FAM13B, FDX1, FNBP1L, FRK, FZD1, G6PC3, GALNT7, GNE, GSTCD, GTF2A1, GTF3A, H2AX, HELZ, HOXA2, HOXA7, HRAS, HS6ST1, IDE, IDH1, IFT22, IFT46, IQCE, ITM2C, ITPK1, JPT1, JUP, KRT18, KRT8, KTN1, L3MBTL3, LASP1, LCMT2, LDAH, LGALS3BP, LIPA, LMBR1, LNPK, MAD1L1, MAGI1, MAPRE2, MB21D2, MBNL3, MBOAT7, MEA1, MEGF8, METTL9, MISP, MPDU1, MRM2, MRPL21, MSH3, MTHFD1, MYLIP, MYO1B, MYO5C, NACC2, NCOR2, NECTIN1, NETO2, NPAT, NR2F1, NR3C1, OAS1, OSBPL11, PAFAH1B2, PANX1, PARVA, PBX1, PCDH1, PCYOX1, PCYT1A, PELI2, PFKFB4, PGD, PGRMC1, PHF12, PHKB, PHLDB1, PIK3C2B, POGLUT3, POLR2L, PRELID1, PRKAR1B, PRMT2IP, PRPF19, PRXL2B, PSMC2, PSMC3, PSMD1, PSMD12, PSMD14, PTGES, PTTG1IP, RAB38, RAD51C, RANBP2, RAPGEF1, RBM45, RC3H1, RDX, RFC2, RHOD, RHOV, RIDA, RMI1, RNF167, RNF20, RNPEP, RTKN2, RXRA, S100A10, S100A14, S100A4, SAMD15, SAMD9, SASH1, SCRN3, SDC1, SEPTIN7, SGPL1, SH2D4A, SH3BP4, SH3KBP1, SHTN1, SLC1A3, SLC29A3, SLC2A1, SLC30A6, SLC44A1, SLC4A2, SLC52A3, SMG7, SP3, SPATS2L, SPINT1, SRBD1, SRPX, SSBP3, STAG1, STIM1, STXBP5, SUMF1, TANC2, TBL1X, TBL1XR1, TEX261, TEX9, TFR2, THADA, TIRAP, TLN2, TMEM109, TMEM127, TNIK, TPGS2, TPM3, TRIM62, TRIM66, TRIP6, TSC22D3, TSPAN14, TTYH3, UBR3, UCN2, UMPS, USP6NL, VOPP1, WARS1, WDFY3, WWOX, ZFHX3, ZHX1, ZNF107, ZNF488, ZNF544, ZNF609, ZNF780A, ZW10

Column: 41467_2019_14262_MOESM4_ESM.xls-Down-regulated_genes_all_lines-Corbet_et_al
Caption: while 306 transcripts were significantly downregulated in the same three cell types (FDR < 0.0**1**)  Supplementary Data 1
Genes (265): ABLIM1, ACTR3, ADAM10, ADRM1, AGFG2, AGPAT2, AGPAT3, AIMP2, AKAP1, ALDH16A1, ALDH3B1, ANKEF1, ANKMY2, ANP32A, ANXA1, AP1S3, ARHGAP18, ARPC3, ASB9, ATP11A, ATP6V0E1, ATP6V0E2, ATPSCKMT, BAD, BAG1, BCL11B, BCL9, BMP7, BRAT1, BRCA1, BRSK2, C1orf226, C2CD3, CAMK2G, CAPN1, CASP6, CCDC47, CCDC82, CCNYL1, CD2AP, CDH1, CDK5, CFAP44, CFAP68, CFL1, CGN, CHD9, CHEK1, CHLSN, CHRNA5, CNP, COMMD9, CPVL, CRYBG3, CTSD, CYB561A3, CYSRT1, DAB2IP, DBI, DDX49, DDX6, DEK, DHCR24, DHX40, DHX9, DNAAF5, DNAJB6, DNAJC5, DNER, DOK3, DOP1A, DPY19L1, DPYSL2, DTWD2, DYNC2I2, DYNLL2, ECE1, ECHS1, EEF1A2, EEIG1, EIF2AK1, ELF3, ELOA, EMC10, EPB41L4A, EPC2, EPHB6, FADD, FAM13B, FDX1, FNBP1L, FRK, FZD1, G6PC3, GALNT7, GNE, GSTCD, GTF2A1, GTF3A, H2AX, HELZ, HOXA2, HOXA7, HRAS, HS6ST1, IDE, IDH1, IFT22, IFT46, IQCE, ITM2C, ITPK1, JPT1, JUP, KRT18, KRT8, KTN1, L3MBTL3, LASP1, LCMT2, LDAH, LGALS3BP, LIPA, LMBR1, LNPK, MAD1L1, MAGI1, MAPRE2, MB21D2, MBNL3, MBOAT7, MEA1, MEGF8, METTL9, MISP, MPDU1, MRM2, MRPL21, MSH3, MTHFD1, MYLIP, MYO1B, MYO5C, NACC2, NCOR2, NECTIN1, NETO2, NPAT, NR2F1, NR3C1, OAS1, OSBPL11, PAFAH1B2, PANX1, PARVA, PBX1, PCDH1, PCYOX1, PCYT1A, PELI2, PFKFB4, PGD, PGRMC1, PHF12, PHKB, PHLDB1, PIK3C2B, POGLUT3, POLR2L, PRELID1, PRKAR1B, PRMT2IP, PRPF19, PRXL2B, PSMC2, PSMC3, PSMD1, PSMD12, PSMD14, PTGES, PTTG1IP, RAB38, RAD51C, RANBP2, RAPGEF1, RBM45, RC3H1, RDX, RFC2, RHOD, RHOV, RIDA, RMI1, RNF167, RNF20, RNPEP, RTKN2, RXRA, S100A10, S100A14, S100A4, SAMD15, SAMD9, SASH1, SCRN3, SDC1, SGPL1, SH2D4A, SH3BP4, SH3KBP1, SHTN1, SLC1A3, SLC29A3, SLC2A1, SLC30A6, SLC44A1, SLC4A2, SLC52A3, SMG7, SP3, SPATS2L, SPINT1, SRBD1, SRPX, SSBP3, STAG1, STIM1, STXBP5, SUMF1, TANC2, TBL1X, TBL1XR1, TEX261, TEX9, TFR2, THADA, TIRAP, TLN2, TMEM109, TMEM127, TNIK, TPGS2, TPM3, TRIM62, TRIM66, TRIP6, TSC22D3, TSPAN14, TTYH3, UBR3, UCN2, UMPS, USP6NL, VOPP1, WARS1, WDFY3, WWOX, ZFHX3, ZHX1, ZNF107, ZNF488, ZNF544, ZNF609, ZNF780A, ZW10
